Gene lists read by software from the paper's tables and supplementary files (Rummagene). Names were converted to human gene symbols, whatever the organism studied; row order is not kept.

Genes (10): C9, C7, SUPT20H, C2, C5, PLAC8, C3, C6, C4A, C12orf57
Column: 41598_2024_Article_72761.nxml-Table_6-Unnamed_0; 41598_2024_Article_72761.nxml-Table_9-Unnamed_0; 41598_2024_Article_72761.nxml-Table_10-Unnamed_0

Paper: PMC11473638
